Paper: PMC9998990
Source: Rummagene, which extracts columns of genes from supplementary tables. Genes are given as human symbols even where the study used another organism, and not in the table's order.

Column: DataSheet_1.xlsx-Table_S8-Unnamed_6
Caption: oncogene homolog (KRAS), kelch like ECH associated protein 1 (KEAP1), STK11, and PTPRD ( **Supplementary Figure 1**)  Click here for additional data file
Genes (454): ABCC2 ABCC6 ABL1 ABL2 ACAD9 ACVR1B ADGRA2 AKT1 AKT3 ALK ALOX12B AMER1 ANKRD11 APC AR ARAF ARID1A ARID1B ARID2 ARID5B ASXL1 ASXL2 ATM ATR ATRX AURKA AXIN1 AXIN2 AXL BARD1 BBC3 BCL10 BCL2 BCL2L11 BCOR BCORL1 BCR BIRC3 BLM BMPR2 BRAF BRCA1 BRCA2 BRD4 BRIP1 BTG1 BUB1 CALR CAMTA1 CARD11 CARM1 CASP8 CBFB CBL CCN6 CD22 CD276 CD70 CD79A CD79B CDC73 CDK12 CDK4 CDK6 CDK8 CDKN1C CDKN2A CDKN2B CDKN2C CHD2 CHD4 CHEK1 CHEK2 CIC CNOT3 COL1A1 CREBBP CSF1R CSF3R CTCF CTNNB1 CUL3 CUL4A CYP17A1 CYP2C9 CYP2D6 DDR2 DICER1 DIS3 DNAJB1 DNMT1 DNMT3A DOT1L DPYD DROSHA DYNC2H1 E2F3 EED EFTUD2 EGFL7 EGFR ELF3 EMSY EP300 EPCAM EPHA5 EPHA7 EPHB1 EPHB4 ERBB2 ERBB3 ERBB4 ERCC2 ERCC3 ERCC4 ERCC5 ERCC6 ERF ERG ESCO2 ESR1 ETV1 ETV4 ETV6 EXT2 EZH1 EZH2 FANCA FANCC FANCD2 FANCE FANCF FANCG FANCL FAS FAT1 FAT4 FBXW7 FGF10 FGF14 FGF23 FGFR1 FGFR2 FGFR3 FGFR4 FH FLCN FLT1 FLT3 FLT4 FN1 FOXA1 FOXL2 FOXO1 FOXP1 FRS2 FYN FZR1 GABRA6 GATA1 GATA3 GATA4 GATA6 GEN1 GID4 GLI1 GNA13 GNAQ GNAS GPS2 GRIN2A GRM3 GSK3B H1-2 H2BC5 H3-4 H3C1 H3C11 H3C13 H3C2 HDAC1 HGF HLA-DQB1 HLA-DRB1 HLA-DRB5 HNF1A HNRNPK HOXB13 HSD3B1 HSP90AA1 HSPG2 ICOSLG IDH1 IFNGR1 IGF2 IKBKE IL10 IL7R INHA INHBA INPP4A INPPL1 IRS1 IRS2 JAGN1 JAK2 JAK3 KAT6A KAT6B KDM5A KDM6A KDR KEAP1 KEL KIF5B KIT KLF4 KMT2A KMT2B KMT2C KMT2D KMT5A KRAS LATS1 LATS2 LRP1B LTK LYN LZTR1 MAF MAGI2 MALT1 MAP2K1 MAP2K2 MAP3K1 MAP3K13 MAPK3 MAPKAP1 MCL1 MED12 MEF2B MEN1 MERTK MET MGA MITF MLH1 MLH3 MLLT3 MPL MRE11 MSH2 MSH3 MSH6 MSI1 MSI2 MST1 MST1R MTAP MTHFR MTOR MUTYH MYC MYCL MYCN MYD88 MYH11 MYH9 MYOD1 NBN NCOA3 NCOR1 NDUFAF6 NEFH NEGR1 NF1 NF2 NFE2L2 NIPBL NKX2-1 NOTCH1 NOTCH2 NOTCH3 NPM1 NRG1 NSD1 NSD2 NSD3 NT5C2 NTHL1 NTRK1 NTRK2 NTRK3 NUP93 NUTM1 PAK1 PAK3 PAK5 PALB2 PARP1 PARP2 PARP3 PAX5 PBRM1 PDCD1 PDCD1LG2 PDGFRA PDGFRB PGR PHOX2B PIK3C2B PIK3C2G PIK3C3 PIK3CA PIK3CD PIK3CG PIK3R1 PIK3R2 PIK3R3 PIM1 PLCG2 PLK2 PMS1 PMS2 PNRC1 POLD1 POLE POLH PPARG PPM1D PPP2R2A PPP4R2 PPP6C PRDM1 PREX2 PRKAR1A PRKCI PRKD1 PRKN PRSS1 PRSS8 PTCH1 PTEN PTPRD PTPRO PTPRS PTPRT RAD21 RAD50 RAD51B RAD51D RAD52 RAF1 RANBP2 RARA RASA1 RB1 RBM10 RECQL RECQL4 REL RELN RET RICTOR RNASEL RNF43 ROS1 RPS6KA4 RPS6KB2 RPTOR RRAS RUNX1 RUNX1T1 RUNX3 RXRA RYBP SALL4 SDHA SDHAF2 SDHB SDHD SERPINB3 SESN2 SESN3 SETD2 SGK1 SH2B3 SHOC2 SHQ1 SLIT2 SLX4 SMAD3 SMAD4 SMARCA4 SMARCB1 SMARCD1 SMO SMYD3 SNCAIP SOS1 SOX10 SOX17 SOX9 SPEN SPRED1 SPTA1 STAT3 STAT5A STAT5B STK11 SUFU SUZ12 SYK TAF1 TCF3 TCF4 TCF7L2 TEK TENT5C TERT TET1 TET2 TGFBR1 TGFBR2 TIPARP TMEM127 TMPRSS2 TNFAIP3 TNFRSF14 TOP2A TP53 TP53BP1 TP63 TRAF2 TRAF7 TSC1 TSC2 TSHR UBR5 UGT1A1 UPF1 VEGFA VHL WEE1 WNK4 WT1 WWTR1 XRCC2 YAP1 ZBTB2 ZEB1 ZFHX3 ZNF217 ZNF703
